Paper: PMC8313407
Source: Rummagene, which extracts columns of genes from supplementary tables. Genes are given as human symbols even where the study used another organism, and not in the table's order.

Column: JEM_20201833_DataS4.xlsx-Fig_5A-gene
Caption: splicing in hnRNPC-deficient cells as the determinant of increased expression of Alu-containing introns. See **Data S4**  shows normalized expression of introns and respective genes  Click here for additional data file
Genes (143): MNDA, ATP5MJ, WDFY3, C8orf76, RFX8, MTREX, INTS6, DDX60L, DGKE, ZNF816, RAB11A, FCER1G, GMPS, ABRAXAS1, APC, AFG3L2, COPS3, CSPG4, USP4, RBM17, THUMPD3, BRD8, MAP2K2, CHFR, UBE2R2, PTCD1, NUP153, BOD1L1, ACTR3, RANGAP1, CERS5, NDUFS2, MCM8, RAPGEF6, TLCD3B, SNRNP40, DUSP11, THAP4, MOB4, NCOA3, TAOK1, MKNK1, NAV1, MAP1S, RC3H1, VPS41, RPN2, CDK11A, ZNF808, MORC3, UBA6, DGKD, AMBRA1, CCNG2, RIC1, LEPROTL1, LARS1, OSBPL8, RCOR1, KDM3B, CTNNA1, COMMD4, SRP68, ATF3, MELK, TRPM7, ACOT2, DPYD, GPR160, NFE2L3, ITGB2, ST13, TMEM116, KDM5D, SNX14, DTWD1, STIM1, ZNF431, NAA25, RFXANK, IL1RAP, GPC5, MSH2, CCDC18, KTN1, PIP5KL1, DNAJC21, NDUFB5, CNOT2, NADSYN1, TMEM135, CDK11B, TRIM5, CCNL2, RCN3, IFT74, NUP133, IARS2, VEZF1, ABCC6, ATAD2, ZNF141, BCL2L13, HERC3, DONSON, PPP6C, KIFC2, NCAPH2, CEP63, UBXN2A, VAV1, TADA2B, C2CD3, SERPINB2, RNF175, PDCD11, MMP2, TNFRSF1A, FNBP4, ZNF684, CHAMP1, RAD51C, NUP98, MLC1, PSMA1, NDUFC1, IREB2, ORC4, TMBIM6, UBE2B, GPI, SAV1, ZRSR2, DDX59, WDR37, ADAT2, ZNF367, SLC2A9, LRP8, POLD3, HELLS, CDKN1A, PXMP2

Column: JEM_20201833_DataS4.xlsx-Fig_5C-gene
Genes (37): SP110, IFI44L, PARP9, LAP3, IRF9, IFITM3, HELZ2, MX1, IFIH1, XAF1, TRIM5, ACO1, EIF2AK2, SHISA5, PARP14, CMPK2, LIPA, PDE4B, SAMD9L, OAS1, GLS, RSAD2, STAT1, IFI6, RNF213, TRIM69, NEXN, OAS2, MX2, MVB12A, PLSCR1, RIGI, NCOA7, IFI44, IFI35, PARP12, HESX1

Column: JEM_20201833_DataS4.xlsx-Fig_5E-gene
Genes (256): BCL2L13, MAP3K5, ZNF141, ACTR3, LIPA, ZNF20, DDX60L, TTC3, ADAM10, MMP2, FRMD4A, SERPINB2, IFI35, NUP133, SEL1L3, PIP5KL1, WDR59, STIM1, IFI44L, RAB8A, TNFRSF1A, MEIOB, TADA2B, NCOA7, ADAR, ZNF367, WDR37, LARP1B, ACO1, SDC4, NADSYN1, PDE4B, ZCWPW2, EIF3C, SETDB1, MAML2, ATF3, GLIPR2, SAE1, CLASP1, SLC25A40, ACOT2, BAIAP2, MAP2K2, IFI44, STAG1, PNPT1, GMPS, ABCC6, MKNK1, APC, PATL1, STAT1, POLD3, STON2, SPATS2L, PML, NCKAP1L, WDFY3, IL1RAP, HELZ2, ZNF808, NUP153, CNOT2, MVK, FADS2, THEMIS2, RCN3, YEATS2, CHFR, MX1, ZNF816, CSRNP1, WNT7B, RAB3GAP1, FCER1G, RC3H1, PABIR3, MS4A3, GCH1, BIRC6, TRIM5, TAOK1, EP300, SAMHD1, TRIM25, ZNF773, RFXANK, LEPROTL1, CAPN2, RAB8B, IL1RN, CCDC18, NFE2L3, TERT, INPP5D, VEZF1, FNBP4, MSH2, SASS6, DGKE, SCD, SEPTIN2, NDUFB5, RNF175, THUMPD3, APOBEC3G, SNX14, DONSON, MORC3, APAF1, DDX59, RGS3, TRIM38, BDH1, SMCHD1, NAV1, TRMT11, OAS2, MAP1S, NAA25, CTNNA1, RIC1, RFX8, C8orf76, RPN2, OGA, KTN1, USP8, MSMO1, IARS2, LSS, KDM5D, LGALS9, MRPL1, TRIP12, SLC2A9, TMEM116, PARP14, MVB12A, EIF2AK2, MNDA, RAPGEF6, SHISA5, COPS3, RNF213, MRE11, CHAMP1, MX2, RANGAP1, APOL6, CDKN1A, CMPK2, IFIH1, TRPM7, TESMIN, CDC73, PLSCR1, XAF1, INTS6, GPI, TMEM229B, GYG1, PARP9, ALDH9A1, PATL2, ATP10A, IFITM3, CCNL2, IREB2, AMBRA1, LRP8, DGKD, NCOA3, IFI6, OSBPL8, SAT1, UBA6, BRCA2, SP110, PARP12, PNPLA3, EXT1, CDK11A, ERN1, ZMYM5, MLC1, ZC3HAV1, SRP68, NEXN, PIBF1, SAMD9L, CLASP2, ITCH, IFT74, OAS1, MCOLN2, STAT2, NDUFS2, MARS1, TNFRSF10D, IRF1, HELLS, RAB11A, TLR1, GPC5, HESX1, TRIM69, ORC4, TRIM21, NDRG1, SGIP1, RBM17, ZNF682, EPB41L5, BRF1, GPR160, GLS, CEP63, PIK3AP1, UBXN2A, CERS5, DPYD, USP4, UBE2B, PXMP2, RIGI, HERC3, BRD8, ABRAXAS1, KCNC3, PHACTR4, UBE2R2, SP140L, LDLR, SQOR, LAP3, ZNF107, SHANK1, HSH2D, SQLE, ZNF684, SNRNP40, RCOR1, MTREX, PHF11, ANKRD13C, TCF4, IRF9, ZRSR2, DTWD1, IPCEF1, GCA, BOD1L1, KDM3B, RSAD2

Column: JEM_20201833_DataS2.xlsx-Fig_2C-ensembl
Caption: or 5, respectively (false discovery rate [FDR]-adjusted P[interaction] ≤ 0.05; Fig. 2 C and **Data S2**)  presents ISG expression  Click here for additional data file
Genes (145): IFI27, IFIT2, AXL, ISG15, STON2, DTX3L, PLAAT4, IRF7, PTX3, PARP14, CMPK2, HMCN1, IFI16, SIGLEC1, CDKN1A, APOL1, IL4I1, PRKAG2, UBE2L6, PHF11, NEXN, CXCL11, CSF1, PAX5, OAS1, RIGI, MYD88, NCOA7, KMO, RNF213, IFITM3, EPSTI1, SP110, FGD2, MT2A, IFITM1, SAMD9L, HGD, ZNF366, PARP10, MX2, EPHA7, RUFY4, DHX58, XAF1, HELZ2, IRF9, RTP4, ZNFX1, IFI44, FBXO15, APOL3, BLNK, IFI35, CIMAP1B, ADAMTS9, GBP2, APOBEC3G, TRIM14, UBA7, PNPT1, MASTL, STAT1, PARP12, HERC5, HAPLN3, ZCCHC2, SAMD9, FBXO6, HESX1, PML, TOR1B, BST2, CD274, CXCL10, REC8, GBP4, IFI6, EGR1, JUP, TRIM22, HERC6, SECTM1, IL15RA, STAT4, TAGAP, AMOTL2, RSAD2, ETV7, TRIM21, STAT2, NAPA, IFIT5, ATP10A, TLR7, LAP3, C3AR1, DDX60L, TRIM5, IGSF1, RASGRP3, PARP9, APOL6, TNFSF10, SEPTIN4, OAS2, FOS, LGALS9, DDX60, PSME2, TCF4, PLSCR1, CMTR1, BATF2, IFI44L, CSRNP1, USP18, TRIM69, TYMP, MX1, TNFSF13B, TAP1, NAMPT, OASL, HSH2D, GBP5, SHFL, OAS3, EIF2AK2, IFIH1, CHRNB2, LGALS3BP, TRIM25, ISG20, IFIT1, SPATS2L, LY6E, IFIT3, SHISA5, PLEKHA4, TMCC3, RAB8B, STAP1, ADAR, CHMP5

Column: JEM_20201833_DataS2.xlsx-Fig_2C-HUGO
Caption: or 5, respectively (false discovery rate [FDR]-adjusted P[interaction] ≤ 0.05; Fig. 2 C and **Data S2**)  presents ISG expression  Click here for additional data file
Genes (146): EPHA7, NEXN, IFITM1, SECTM1, CSF1, BLNK, CIMAP1B, TYMP, SP110, HELZ2, LGALS9, USP18, IFI44L, CD274, TRIM5, STON2, SIGLEC1, CXCL10, UBE2L6, TLR7, NAPA, PARP9, IFITM3, APOL1, SAMD9L, ISG20, REC8, PTX3, IFI6, PLSCR1, CSRNP1, JUP, HGD, EPSTI1, RASGRP3, TRIM69, HERC5, XAF1, IFIT3, HESX1, MT2A, TCF4, DDX60, FBXO15, IFI44, IFIT1, PRKAG2, CHMP5, PHF11, ZNF366, APOL3, HAPLN3, IRF7, MX2, HERC6, PML, IFI35, TOR1B, CMTR1, HSH2D, STAT1, EIF2AK2, OAS1, ZNFX1, ADAMTS9, TNFSF10, BST2, IFIT5, LAP3, CHRNB2, EGR1, RUFY4, APOBEC3G, IFIT2, TRIM25, ADAR, MYD88, GBP2, SAMD9, TNFSF13B, NCOA7, OASL, DHX58, TMCC3, SPATS2L, APOL6, OAS2, GBP5, RNF213, RIGI, PSME2, KMO, LY6E, ETV7, ATP10A, SHISA5, IFI27, IL15RA, RBM8A, PNPT1, NAMPT, RSAD2, OAS3, IFI16, CMPK2, IGSF1, MASTL, TRIM14, PLEKHA4, STAP1, FGD2, TRIM21, CDKN1A, FBXO6, UBA7, TAGAP, MX1, RTP4, TRIM22, HMCN1, DTX3L, FOS, ISG15, IRF9, ZCCHC2, GBP4, PAX5, IL4I1, RAB8B, SEPTIN4, AMOTL2, STAT4, LGALS3BP, AXL, CXCL11, BATF2, PARP10, DDX60L, IFIH1, PLAAT4, PARP14, C3AR1, STAT2, SHFL, PARP12, TAP1
